Paper: PMC10256721
Gene lists read by software from the paper's tables and supplementary files (Rummagene). Names were converted to human gene symbols, whatever the organism studied; row order is not kept.

Column: 41467_2023_39135_MOESM3_ESM.xlsx-Figure_4c-Unnamed_16
Genes (5): HMGCR INSIG1 INSIG2 SCAP TIAL1
